Paper: PMC8587495
Source: Rummagene, which extracts columns of genes from supplementary tables. Genes are given as human symbols even where the study used another organism, and not in the table's order.

Column: 13071_2021_5067_MOESM1_ESM.xlsx-Table_S4-Unnamed_2
Caption: validation. Primers flanking predicted splicing events were designed using PrimerSeq software [42] (Additional file **1**)  Additional file 1: Table S1. List of primers used for reverse transcription PCR validation to amplify both isoforms of each splice variant in a single reaction. Primers flanking predicted splicing events were designed using PrimerSeq software. Table S2. Proportions of the three types of sequence reads mapping to the genomes of early developmental stages of Echinococcus granulosus protoscoleces. Table S3. Identified genes with differential alternative splicing events in the early developmental stages of Echinococcus granulosus protoscoleces. Table S4. List of genes with differential alternative splicing events in the early developmental stages of Echinococcus granulosus protoscoleces relating to the catalytic activity and ligase activity in GO analysis of RNA-seq data. Table S5. BRITE hierarchy of Echinococcus granulosus gene IDs with differential alternative splicing events in the early developmental stages of E. granulosus protoscoleces
Genes (6): NOP2 REXO4 RRP8 TBL3 TSR3 UTP11

Column: 13071_2021_5067_MOESM1_ESM.xlsx-Table_S5-Unnamed_8
Genes (20): CDC42 COG6 EXOC8 FUS MAP9 MGME1 MRPL38 PGD POLDIP2 PPP1R12A PPP2R3A RALA SF1 SMNDC1 SRSF7 TCERG1 TPM1 U2AF1 YTHDC1 ZBTB8A

Column: 13071_2021_Article_5067.nxml--Gene_name
Caption: nine coding genes from the spliceosome pathway with at least one AS event (Table **4**)  Genes with differential alternative splicing corresponding to different components of spliceosome complex based on KEGG pathway analysisSMNDC1U2AF1SFRS7RBM5_10SF1TLSHNRNPF_HYTHDC1TCERG1a
Genes (7): FUS SF1 SMNDC1 SRSF7 TCERG1 U2AF1 YTHDC1
